Gene lists read by software from the paper's tables and supplementary files (Rummagene). Names were converted to human gene symbols, whatever the organism studied; row order is not kept.

Genes (7): CTSK, SPP1, BMP2, SMAD4, RUNX2, GAPDH, BAX
Column: 8857436.f1.docx-0-Genes

Paper: PMC11919207
